Paper: PMC7821736
Source: Rummagene, which extracts columns of genes from supplementary tables. Genes are given as human symbols even where the study used another organism, and not in the table's order.

Column: 12969_2021_497_MOESM2_ESM.xlsx-Sheet1-Gene_symbol
Caption: were not identified in other genes related to autoinflammation, autoimmunity, or inherited renal disorders (**Supplemental Table**)  Additional file 2
Genes (15): ABCC6 CUBN DYNC2H1 FGA FMR1 FRMPD4 GNA11 H6PD IL21R KDM3B KIDINS220 KIF1A KMT2A TICAM1 TP53
